Paper: PMC4789093
Source: Rummagene, which extracts columns of genes from supplementary tables. Genes are given as human symbols even where the study used another organism, and not in the table's order.

Column: v1.xml-TABLE_I-Cytokine
Genes (10): CCL1, CCL2, CXCL13, FGF4, FGF6, FGF7, IGF1, IGFBP4, IL6, IL7
